Gene lists read by software from the paper's tables and supplementary files (Rummagene). Names were converted to human gene symbols, whatever the organism studied; row order is not kept.

Genes (2307): A2M AARS1 AASDHPPT ABCC1 ABCC4 ABCD1 ABCD3 ABCE1 ABCF1 ABCF2 ABCF3 ABHD10 ABHD12 ABHD14B ABI1 ACAA1 ACAA2 ACACA ACAD9 ACADM ACADSB ACADVL ACAP2 ACAT1 ACAT2 ACBD3 ACIN1 ACLY ACO1 ACO2 ACOT1 ACOT13 ACOT7 ACOT8 ACOT9 ACOX1 ACP1 ACP2 ACSF2 ACSF3 ACSL3 ACSL4 ACTC1 ACTG1 ACTL6A ACTN1 ACTN4 ACTR10 ACTR1A ACTR1B ACTR2 ACTR3 ADAM10 ADAM9 ADAMTS1 ADAMTS19 ADAR ADD1 ADD3 ADH5 ADISSP ADK ADPGK ADPRS ADRM1 ADSL ADSS2 AFAP1L2 AFG3L2 AGFG1 AGK AGPS AGRN AGTRAP AHCY AHCYL1 AHNAK AHSA1 AIFM1 AIMP1 AIMP2 AIP AK1 AK2 AK3 AK4 AKAP12 AKR1A1 AKR1B1 AKR1C1 AKR7A2 AKT1 ALB ALCAM ALDH16A1 ALDH18A1 ALDH1A1 ALDH1B1 ALDH1L2 ALDH2 ALDH3A2 ALDH6A1 ALDH7A1 ALDH9A1 ALDOA ALDOC ALG2 ALYREF AMPD2 ANGPTL4 ANKFY1 ANO6 ANP32A ANP32B ANP32E ANPEP ANTXR1 ANTXR2 ANXA1 ANXA11 ANXA2 ANXA3 ANXA4 ANXA5 ANXA6 ANXA7 AP1B1 AP1M1 AP1S1 AP2A1 AP2A2 AP2B1 AP2M1 AP3B1 AP3D1 AP3M1 AP3S1 APEH APEX1 API5 APMAP APOBEC3C APOL2 APP APRT ARCN1 ARF1 ARF4 ARF6 ARFGAP1 ARFGAP2 ARFGAP3 ARFIP1 ARHGAP1 ARHGDIA ARHGEF2 ARIH1 ARIH2 ARL1 ARL3 ARL6IP5 ARL8B ARPC1B ARPC2 ARPC3 ARPC4 ARPC5 ARPC5L ARRB1 ARSA ARSB ASAH1 ASCC3 ASNS ASPH ASS1 ATAD1 ATAD3A ATAD3B ATG3 ATG7 ATIC ATL3 ATOX1 ATP13A1 ATP1A1 ATP1B1 ATP1B3 ATP2A2 ATP2B1 ATP2B4 ATP5F1A ATP5F1B ATP5F1C ATP5ME ATP5MF ATP5MG ATP5MK ATP5PB ATP5PD ATP5PO ATP6V1A ATP6V1B2 ATP6V1C1 ATP6V1D ATP6V1E1 ATP6V1G1 ATP6V1H ATXN10 ATXN2L B2M BAG2 BAG3 BAG6 BASP1 BAX BCAP31 BCAR1 BCAT1 BCAT2 BCCIP BCL2L13 BCLAF1 BCS1L BET1 BIN1 BKGD BLVRA BLVRB BMP1 BOLA2 BOP1 BPNT1 BPNT2 BRIX1 BSG BTF3 BTF3L4 BUB3 BUD31 BZW1 BZW2 C1QBP CACNA2D1 CACYBP CAD CALD1 CALM3 CALR CALU CAMK2D CAND1 CANX CAP1 CAP2 CAPG CAPN1 CAPN2 CAPNS1 CAPRIN1 CAPZA1 CAPZA2 CARHSP1 CARM1 CARS1 CASK CASP1 CASP3 CAT CAV1 CAVIN1 CAVIN3 CBR1 CBR3 CBX3 CCAR1 CCAR2 CCDC124 CCDC47 CCDC6 CCDC80 CCN1 CCT2 CCT3 CCT4 CCT5 CCT6A CCT7 CCT8 CD109 CD276 CD2BP2 CD44 CD59 CD63 CD81 CD9 CDC37 CDC42 CDC42BPA CDC42BPB CDC5L CDCP1 CDH11 CDH13 CDH2 CDK1 CDK5RAP3 CDV3 CELF1 CEMIP CEP170 CERCAM CFL1 CFL2 CHCHD3 CHD4 CHID1 CHMP2A CHMP5 CHORDC1 CHP1 CHTOP CIAO1 CIRBP CISD1 CISD2 CKAP4 CKAP5 CKB CLIC1 CLIC4 CLINT1 CLIP1 CLIP2 CLMP CLPP CLPTM1 CLPTM1L CLPX CLTC CLU CMAS CMPK1 CNBP CNDP2 CNN1 CNN2 CNN3 CNOT1 CNOT12 CNP CNPY2 CNPY3 CNPY4 CNTNAP1 COASY COL12A1 COL14A1 COL18A1 COL1A1 COL1A2 COL3A1 COL4A2 COL5A1 COL5A2 COL6A1 COL6A2 COL6A3 COLGALT1 COMT COPA COPB1 COPB2 COPE COPG1 COPS2 COPS3 COPS4 COPS5 COPS6 COPS7A COPS8 COPZ1 CORO1B CORO1C CORO7 COTL1 COX20 COX4I1 COX5B COX6C COX7A2 COX7A2L CPD CPNE1 CPNE3 CPOX CPPED1 CPQ CPSF6 CPSF7 CPT1A CPT2 CRIP2 CRK CRKL CRTAP CRYZ CS CSDE1 CSE1L CSK CSNK2A1 CSNK2A2 CSNK2B CSRP1 CSRP2 CSTB CSTF1 CSTF3 CTBP1 CTBP2 CTNNA1 CTNNB1 CTNNBL1 CTNND1 CTPS1 CTSA CTSB CTSC CTSD CTSL CTSZ CTTN CUL1 CUL2 CUL3 CYB5B CYB5R3 CYC1 CYCS CYFIP1 CYGB CYP2S1 CYP51A1 CYRIB CZIB DAB2 DAD1 DAP3 DAPK3 DARS1 DAZAP1 DBN1 DBNL DCN DCPH1 DCPS DCTD DCTN1 DCTN2 DCTN3 DCTN4 DCUN1D1 DCXR DDAH1 DDAH2 DDB1 DDOST DDRGK1 DDT DDX1 DDX17 DDX18 DDX19A DDX21 DDX23 DDX24 DDX27 DDX39A DDX39B DDX3X DDX3Y DDX42 DDX47 DDX5 DDX50 DDX54 DDX6 DECR1 DEK DENR DERA DFFA DHCR7 DHRS4 DHRS7 DHX15 DHX29 DHX36 DHX9 DIS3 DKC1 DLAT DLD DLST DNAJA1 DNAJB11 DNAJC10 DNAJC11 DNAJC13 DNAJC19 DNAJC3 DNAJC7 DNM1L DNM2 DNMBP DNPEP DNPH1 DOCK7 DPM1 DPP3 DPP4 DPP7 DPYSL2 DPYSL3 DRG1 DSG2 DST DSTN DTX3L DTYMK DUSP3 DUT DYNC1H1 DYNC1I2 DYNC1LI1 DYNC1LI2 DYNLL1 DYNLRB1 EBNA1BP2 ECE1 ECH1 ECHS1 ECI1 ECI2 ECPAS EDC4 EDEM3 EDF1 EDIL3 EEA1 EEF1A1 EEF1B2 EEF1D EEF1E1 EEF1G EEF2 EFEMP2 EFHD2 EFL1 EFTUD2 EGFR EHD1 EHD2 EHD3 EHD4 EIF1 EIF1AX EIF2A EIF2AK2 EIF2B1 EIF2B2 EIF2B4 EIF2B5 EIF2S1 EIF2S2 EIF2S3 EIF3A EIF3B EIF3C EIF3D EIF3E EIF3F EIF3G EIF3H EIF3I EIF3J EIF3K EIF3L EIF3M EIF4A1 EIF4A3 EIF4B EIF4E EIF4G1 EIF4G2 EIF4G3 EIF4H EIF5 EIF5A EIF5B EIF6 ELAC2 ELAVL1 ELMO2 ELP1 EMC1 EMC2 EMC7 EMD EMG1 EMILIN1 EML2 EML3 EML4 ENAH ENO1 ENO2 EPB41L2 EPHA2 EPHX1 EPM2AIP1 EPN1 EPRS1 EPS15L1 ERAP1 ERAP2 ERC1 ERGIC1 ERGIC2 ERGIC3 ERLEC1 ERLIN1 ERLIN2 ERMP1 ERO1A ERP29 ERP44 ESD ESYT1 ESYT2 ETF1 ETFA ETFB ETFDH ETHE1 EWSR1 EXOC4 EXOSC2 EXOSC4 EXOSC6 EZR F3 FABP5 FADS2 FAF2 FAH FAHD1 FAHD2A FAM114A1 FAM120A FAM162A FAP FAR1 FARP1 FARSA FARSB FASN FASTKD4 FAU FBL FBLIM1 FBLN1 FBLN2 FBN1 FBXO22 FDFT1 FDPS FDXR FECH FEN1 FERMT2 FH FHL1 FHL2 FILIP1L FIS1 FKBP10 FKBP11 FKBP15 FKBP1A FKBP2 FKBP3 FKBP4 FKBP7 FKBP8 FKBP9 FLII FLNA FLNB FLNC FLOT1 FLOT2 FLYWCH2 FN1 FNDC3B FOXK1 FSCN1 FTSJ3 FUBP1 FUBP3 FUS FXR1 FXR2 FYCO1 G3BP1 G3BP2 G6PD GAA GALE GALK1 GALM GALNS GALNT1 GALNT2 GAMT GANAB GAPDH GAR1 GARS1 GART GATD3 GBA1 GBE1 GBF1 GBP1 GBP2 GCLM GCN1 GDF15 GDI1 GDI2 GET3 GFPT1 GFPT2 GFUS GGH GIGYF2 GJA1 GK GLA GLB1 GLG1 GLIPR2 GLO1 GLOD4 GLRX3 GLS GLT8D1 GLUD1 GLYR1 GMFB GMPPA GMPPB GMPR2 GMPS GNA11 GNA13 GNAI1 GNAI2 GNAI3 GNAS GNB1 GNB2 GNB4 GNL1 GNL3 GNPDA1 GNS GOLGA2 GOLGA3 GOLGB1 GOLIM4 GOLT1B GORASP2 GOT1 GOT2 GPC1 GPD2 GPI GPS1 GPX1 GPX8 GREM1 GRHPR GRPEL1 GRWD1 GSDME GSK3B GSN GSPT1 GSR GSS GSTK1 GSTM3 GSTO1 GSTP1 GTF2E1 GTF2F1 GTF2F2 GTF2I GTPBP1 GTPBP4 GUK1 GYG1 GYS1 H1-0 H1-10 H1-2 H1-3 H1-4 H1-5 H2AC14 H2AC6 H2AX H2AZ2 H2BC26 H3C15 H4C1 H6PD HACD3 HACL2 HADH HADHA HADHB HARS1 HAT1 HBS1L HCFC1 HDAC2 HDGF HDLBP HEBP1 HEBP2 HECTD3 HERC4 HEXA HEXB HGF HGS HIBADH HINT1 HIP1 HK1 HK2 HLA-A HLA-B HM13 HMGA1 HMGA2 HMGB1 HMGB2 HMGCL HMOX2 HNMT HNRNPA0 HNRNPA1 HNRNPA2B1 HNRNPA3 HNRNPAB HNRNPD HNRNPDL HNRNPF HNRNPH1 HNRNPH2 HNRNPH3 HNRNPK HNRNPL HNRNPLL HNRNPM HNRNPR HNRNPU HNRNPUL1 HNRNPUL2 HOOK3 HP HP1BP3 HPRT1 HRAS HSD17B10 HSD17B12 HSD17B4 HSDL2 HSP90AA1 HSP90AB1 HSP90B1 HSPA14 HSPA1B HSPA2 HSPA4 HSPA5 HSPA8 HSPA9 HSPB1 HSPD1 HSPE1 HSPG2 HSPH1 HTRA1 HTRA2 HTRA3 HUWE1 HYOU1 IAH1 IARS1 IARS2 ICAM1 IDE IDH1 IDH2 IDH3A IDH3B IDH3G IDI1 IDUA IFI16 IFI35 IFIT1 IFIT5 IFT27 IGBP1 IGF2BP1 IGF2BP2 IGF2BP3 IGF2R IGFBP3 IGFBP5 IGFBP7 IKBIP IL6ST ILF2 ILF3 ILK IMMT IMPA1 IMPDH1 IMPDH2 INF2 IPO4 IPO5 IPO7 IPO9 IQGAP1 IRF2BPL ISG15 ISOC1 ISOC2 IST1 ISYNA1 ITGA1 ITGA11 ITGA2 ITGA3 ITGA5 ITGA6 ITGA8 ITGAV ITGB1 ITGB3 ITGB5 ITPA IVD JPT2 JUP KANK2 KARS1 KCTD12 KHDRBS1 KHSRP KIF23 KIF5B KIFBP KLC1 KPNA2 KPNA3 KPNA4 KPNA6 KPNB1 KRT1 KRT10 KRT14 KRT18 KRT2 KTN1 L1CAM L3HYPDH LACTB LAMA5 LAMB1 LAMB2 LAMC1 LAMP1 LAMP2 LAMTOR1 LAMTOR2 LANCL1 LAP3 LARP1 LARP4 LARS1 LASP1 LBR LDHA LDHB LDLR LEMD2 LETM1 LGALS1 LGALS3 LGALS3BP LGMN LIMA1 LIMCH1 LIMD1 LIMS1 LIN7C LMAN1 LMAN2 LMF2 LMNA LMNB1 LMNB2 LMO7 LNPEP LNPK LONP1 LOX LOXL2 LPCAT1 LPP LRP1 LRPAP1 LRPPRC LRRC40 LRRC47 LRRC59 LRRFIP1 LSM12 LSM2 LSM6 LSM8 LSS LTA4H LTBP1 LUC7L2 LUM LUZP1 LXN M6PR MACF1 MACROH2A1 MAGED2 MAGOH MAK16 MAN1B1 MAN2A1 MAN2B1 MAN2B2 MANBA MANF MAP1A MAP1B MAP1S MAP2K1 MAP2K2 MAP2K4 MAP4 MAP4K4 MAP7D1 MAPK1 MAPK3 MAPRE1 MAPRE2 MARCKS MARCKSL1 MARS1 MAT2A MAT2B MATR3 MBOAT7 MCAM MCCC2 MCM2 MCM3 MCM4 MCM6 MCM7 MCTS1 MCU MDH1 MDH2 MDK ME1 ME2 MEAK7 MESD MEST METAP1 METAP2 MFF MFGE8 MGAT1 MGST1 MGST3 MIA3 MICAL1 MIF MLEC MME MMGT1 MMP14 MMUT MOB4 MOGS MOV10 MPG MPST MRC2 MRI1 MRPL1 MRPL11 MRPL13 MRPL14 MRPL15 MRPL16 MRPL17 MRPL19 MRPL2 MRPL21 MRPL23 MRPL24 MRPL28 MRPL37 MRPL38 MRPL39 MRPL4 MRPL44 MRPL45 MRPL46 MRPL48 MRPL49 MRPL58 MRPL9 MRPS11 MRPS17 MRPS18B MRPS22 MRPS27 MRPS34 MRPS35 MRPS5 MRPS9 MRTO4 MSH2 MSN MT-CO2 MTA2 MTAP MTCH2 MTDH MTHFD1 MTHFD1L MTOR MTREX MTX1 MVD MVP MX1 MYADM MYBBP1A MYDGF MYG1 MYH10 MYH14 MYH9 MYL12A MYL6 MYL9 MYLK MYO1B MYO1C MYO1E MYO6 MYO9B MYOF NAA10 NAA15 NAA50 NACA NAE1 NAGK NAGLU NAMPT NANS NAP1L1 NAP1L4 NAPA NARS1 NASP NAT10 NAT14 NCEH1 NCKAP1 NCLN NCSTN NDRG1 NDUFA10 NDUFA11 NDUFA12 NDUFA13 NDUFA2 NDUFA6 NDUFA7 NDUFA8 NDUFA9 NDUFAF2 NDUFB10 NDUFB3 NDUFB4 NDUFB6 NDUFB9 NDUFS1 NDUFS2 NDUFS3 NDUFS5 NDUFS6 NDUFS7 NDUFS8 NDUFV1 NDUFV2 NECAP2 NECTIN2 NEDD8 NEK7 NEK9 NEO1 NES NEU1 NEXN NFKB1 NFKB2 NHERF1 NHERF2 NHLRC2 NHP2 NIBAN1 NIBAN2 NID1 NID2 NIF3L1 NIFK NIPSNAP1 NIT2 NLN NMD3 NME2 NMT1 NNMT NNT NOC4L NOL11 NOL6 NOL9 NOMO2 NONO NOP16 NOP2 NOP56 NOP58 NPC1 NPC2 NPEPPS NPLOC4 NPM1 NPM3 NPTN NQO1 NRAS NRDC NRP1 NRP2 NSDHL NSF NSFL1C NSUN2 NT5C2 NT5DC2 NT5E NTMT1 NTPCR NUBP2 NUCB1 NUCB2 NUCLEOLIN NUDC NUDCD1 NUDT2 NUDT21 NUDT5 NUFIP2 NUMA1 NUMB NUP107 NUP133 NUP155 NUP160 NUP205 NUP214 NUP35 NUP37 NUP43 NUP54 NUP88 NUP93 NUP98 NUTF2 NXF1 NXN OAT OCIAD1 OGDH OGFR OGT OLA1 OPA1 OPTN OS9 OSBP OSBPL3 OSBPL8 OSTC OSTF1 OTUB1 OVCA2 OXCT1 OXSR1 P3H1 P3H3 P3H4 P4HA1 P4HA2 P4HB PA2G4 PABPC1 PABPC4 PABPN1 PACSIN2 PAFAH1B1 PAFAH1B2 PAFAH1B3 PAICS PAIP1 PAK2 PALLD PALM2AKAP2 PAPPA PAPSS1 PAPSS2 PARK7 PARP1 PARP14 PARP4 PARVA PBDC1 PBXIP1 PCBP1 PCCA PCK2 PCMT1 PCNA PCOLCE PCYOX1 PCYT1A PDAP1 PDCD10 PDCD11 PDCD4 PDCD5 PDCD6 PDCD6IP PDE12 PDE5A PDGFRA PDGFRB PDHA1 PDHB PDIA3 PDIA4 PDIA5 PDIA6 PDLIM1 PDLIM3 PDLIM4 PDLIM5 PDLIM7 PDP1 PDPR PDS5A PDS5B PDXDC1 PDXK PEBP1 PELO PELP1 PEPD PES1 PFAS PFDN2 PFDN6 PFKL PFKM PFKP PFN1 PGAM1 PGD PGK1 PGLS PGM1 PGM2 PGM3 PGP PGRMC1 PGRMC2 PHB1 PHB2 PHF5A PHGDH PHLDB1 PHPT1 PICALM PIGK PIGS PIN1 PITPNB PITRM1 PKM PKN2 PLAT PLAU PLBD2 PLD1 PLD3 PLEC PLEKHA5 PLEKHO2 PLIN2 PLIN3 PLOD1 PLOD3 PLRG1 PLS3 PLSCR3 PLXNB2 PML PMPCA PMPCB PMVK PNN PNP PNPLA6 PNPT1 PODN POFUT1 POFUT2 POGLUT1 POGLUT3 POLDIP2 POLDIP3 POLR1C POLR2A POLR2B POLR2C POLR2E POLR2H PON2 POR PPA1 PPA2 PPAT PPFIBP1 PPIA PPIB PPIC PPM1B PPM1F PPM1G PPME1 PPP1CA PPP1CB PPP1CC PPP1R12A PPP1R14B PPP1R18 PPP1R7 PPP1R9B PPP2CA PPP2R1A PPP2R2A PPP2R5E PPP3CA PPP5C PPP6C PPT1 PRCP PRDX1 PRDX2 PRDX3 PRDX4 PRDX5 PRDX6 PREB PREP PRKAA1 PRKACA PRKACB PRKAG1 PRKAR1A PRKAR2A PRKAR2B PRKCA PRKCI PRKCSH PRKDC PRKRA PRMT1 PRMT5 PRP4K PRPF19 PRPF31 PRPF4 PRPF40A PRPF6 PRPF8 PRPS1 PRPS2 PRPSAP1 PRPSAP2 PRRC1 PRRC2A PRRC2C PRSS23 PRXL2A PSAT1 PSIP1 PSMA1 PSMA2 PSMA3 PSMA4 PSMA5 PSMA6 PSMA7 PSMB1 PSMB2 PSMB3 PSMB4 PSMB5 PSMB6 PSMB7 PSMB8 PSMB9 PSMC1 PSMC2 PSMC3 PSMC4 PSMC5 PSMC6 PSMD1 PSMD10 PSMD11 PSMD12 PSMD13 PSMD14 PSMD2 PSMD3 PSMD4 PSMD5 PSMD6 PSMD7 PSMD8 PSMD9 PSME1 PSME2 PSME3 PSMF1 PSPC1 PTBP1 PTCD3 PTGES2 PTGES3 PTGR1 PTK2 PTK7 PTPA PTPN1 PTPN11 PTPN23 PTRH2 PUF60 PURA PURB PVR PXDN PXN PYCARD PYCR1 PYCR2 PYGB PYGL PYM1 QARS1 QDPR QKI QPRT QSOX1 RAB10 RAB11B RAB13 RAB14 RAB18 RAB1A RAB1B RAB21 RAB27B RAB2A RAB31 RAB32 RAB34 RAB35 RAB3GAP1 RAB4A RAB5A RAB5B RAB5C RAB6A RAB7A RAB8A RABGGTA RAC1 RACK1 RAD23B RAE1 RAI14 RALA RALB RALY RAN RANBP1 RANBP2 RANBP3 RANGAP1 RAP1B RARS1 RASA1 RAVER1 RBBP4 RBBP7 RBFOX2 RBM12 RBM14 RBM25 RBM3 RBM39 RBM4 RBM8A RBMS1 RBMX RBX1 RCC1 RCC2 RCN1 RCN2 RCN3 RDH11 RDH14 RDX RECQL RELA REXO2 RFTN1 RHEB RHOA RHOC RHOG RHOT2 RIC8A RMDN1 RNF213 RNH1 RNMT RNPEP RNPS1 RO60 ROCK2 RPA1 RPF2 RPL10 RPL10A RPL11 RPL12 RPL13 RPL13A RPL14 RPL15 RPL17 RPL18 RPL18A RPL19 RPL21 RPL22 RPL22L1 RPL23 RPL23A RPL24 RPL26L1 RPL27 RPL27A RPL28 RPL29 RPL3 RPL30 RPL31 RPL32 RPL35 RPL35A RPL36 RPL37A RPL38 RPL4 RPL5 RPL6 RPL7 RPL7A RPL7L1 RPL8 RPL9 RPLP0 RPLP1 RPLP2 RPN1 RPN2 RPRD1B RPS10 RPS11 RPS12 RPS13 RPS14 RPS15 RPS15A RPS16 RPS17 RPS18 RPS19 RPS2 RPS20 RPS21 RPS23 RPS24 RPS25 RPS26 RPS27 RPS27A RPS27L RPS28 RPS3 RPS3A RPS4X RPS4Y1 RPS5 RPS6 RPS6KA3 RPS7 RPS8 RPS9 RPSA RRAGA RRAS RRBP1 RRM1 RRM2B RRP1 RRP12 RRS1 RSL1D1 RSU1 RTCA RTCB RTEL1 RTN3 RTN4 RTRAF RUSF1 RUVBL1 RUVBL2 S100A10 S100A11 S100A13 S100A6 SACM1L SAE1 SAFB SAMHD1 SAMM50 SAP18 SAR1A SARNP SARS1 SARS2 SART1 SART3 SBDS SCAMP2 SCAMP3 SCARB2 SCCPDH SCD SCFD1 SCO1 SCP2 SCRIB SCRN1 SCRN2 SCYL1 SDCBP SDF2 SDF2L1 SDF4 SDHA SDHB SDSL SEC11A SEC13 SEC16A SEC22B SEC23A SEC23IP SEC24A SEC24C SEC24D SEC31A SEC61A1 SEC61G SEC63 SEH1L SEL1L SELENBP1 SEPHS1 SEPTIN10 SEPTIN11 SEPTIN2 SEPTIN6 SEPTIN7 SEPTIN8 SEPTIN9 SERBP1 SERPINA1 SERPINB1 SERPINB6 SERPINB8 SERPINB9 SERPINE1 SERPINE2 SERPINH1 SET SF1 SF3A1 SF3A3 SF3B1 SF3B2 SF3B3 SF3B4 SF3B6 SFPQ SFXN1 SFXN3 SGPL1 SGSH SH3BGRL SH3BGRL3 SH3BP4 SH3GL1 SH3GLB1 SH3KBP1 SHMT2 SIAE SKIC2 SKIC3 SKIC8 SLC16A1 SLC1A5 SLC25A1 SLC25A10 SLC25A11 SLC25A12 SLC25A13 SLC25A22 SLC25A24 SLC25A3 SLC25A5 SLC25A6 SLC2A1 SLC30A7 SLC38A10 SLC38A2 SLC39A14 SLC3A2 SLC4A4 SLC75A1 SLFN5 SLIRP SLTM SMAD3 SMARCA4 SMARCA5 SMARCB1 SMARCC2 SMARCE1 SMC3 SMC4 SMCHD1 SMPD1 SMPDL3A SMS SMU1 SNAP23 SNAP29 SND1 SNRNP200 SNRNP40 SNRNP70 SNRPA SNRPA1 SNRPC SNRPD1 SNRPD2 SNRPD3 SNRPE SNRPF SNRPG SNRPN SNTB2 SNU13 SNW1 SNX1 SNX12 SNX17 SNX18 SNX2 SNX3 SNX6 SOD1 SOD2 SON SORBS3 SORD SP100 SPAG9 SPARC SPART SPATS2L SPCS1 SPCS2 SPCS3 SPON2 SPR SPTAN1 SPTBN1 SPTLC1 SQLE SQOR SQSTM1 SREK1 SRM SRP14 SRP54 SRP68 SRP72 SRP9 SRPRA SRPRB SRPX2 SRR SRRM2 SRRT SRSF1 SRSF10 SRSF11 SRSF2 SRSF3 SRSF5 SRSF6 SRSF7 SRSF9 SSB SSBP1 SSR1 SSR4 SSRP1 ST13 STAM2 STAT1 STAT2 STAT3 STAT6 STAU1 STIM1 STING1 STIP1 STK24 STMN1 STOM STOML2 STON1 STRAP STRN3 STT3A STT3B STUB1 STX12 STX4 STX7 SUB1 SUCLA2 SUCLG1 SUCLG2 SUGT1 SUMF2 SUN1 SUN2 SUPT16H SUPT5H SUPT6H SURF4 SYMPK SYNCRIP SYNJ2BP SYNPO TACO1 TAF15 TAGLN TAGLN2 TALDO1 TAP1 TAP2 TAPBP TARDBP TARS1 TAX1BP3 TBCA TBCB TBCD TBCE TBL1XR1 TBL2 TBL3 TCEA1 TCERG1 TCIRG1 TCOF1 TCP1 TES TEX10 TFAM TFG TFPI2 TFRC TGFB1I1 TGFBI TGM2 THBS1 THOP1 THRAP3 THY1 TIAL1 TIGAR TIMM44 TIMM50 TIMP1 TIMP3 TJP1 TKFC TKT TLN1 TM9SF2 TM9SF3 TM9SF4 TMCO1 TMED1 TMED10 TMED2 TMED4 TMED7 TMED9 TMEM11 TMEM165 TMEM214 TMEM263 TMEM33 TMEM43 TMEM65 TMOD3 TMPO TMSB10 TMSB4X TMT1A TMTC3 TMX1 TMX2 TMX3 TNC TNFRSF10B TNPO1 TNS3 TOLLIP TOM1 TOMM34 TOMM40 TOMM70 TOP1 TOP2B TOR1A TOR1AIP2 TP53BP1 TPBG TPD52L2 TPI1 TPM1 TPM3 TPM4 TPP1 TPP2 TPR TPST1 TPT1 TRA2A TRA2B TRAFD1 TRAM1 TRAP1 TRAPPC4 TRIM21 TRIM25 TRIM28 TRIOBP TRIP10 TRIP6 TRMT10C TRMT112 TRNT1 TRPA1 TSFM TSG101 TSLIG3A TSLIG3B TSN TSNAX TSR1 TST TTLL12 TUBA1B TUBA1C TUBA4A TUBB TUBB2A TUBB3 TUBB4B TUBB6 TUBB8 TUBG2 TUFM TWF1 TWF2 TWSG1 TXLNA TXN TXNDC12 TXNDC17 TXNDC5 TXNIP TXNL1 TXNRD1 U2AF1 U2AF2 U2SURP UACA UAP1 UBA1 UBA2 UBA3 UBA5 UBA6 UBA7 UBAP2L UBE2D3 UBE2I UBE2K UBE2L3 UBE2L6 UBE2M UBE2N UBE2O UBE2V1 UBR4 UBXN1 UBXN4 UCHL1 UCHL5 UFD1 UFL1 UFM1 UGDH UGGT1 UGP2 UMPS UNC45A UPF1 UQCRB UQCRC1 UQCRC2 UQCRFS1 UQCRQ UROD USO1 USP10 USP14 USP5 USP7 USP9X UTP18 UTRN VAMP3 VAPA VAPB VARS1 VASN VASP VAT1 VAT1L VBP1 VCAM1 VCL VCP VDAC1 VDAC2 VDAC3 VIM VPS16 VPS26A VPS26B VPS29 VPS35 VPS4B VTA1 VTN VWA5A WARS1 WASF2 WASHC2C WASHC5 WDR1 WDR11 WDR12 WDR18 WDR26 WDR36 WDR5 WDR77 WFS1 WLS WNT5A WTAP XPNPEP1 XPO1 XRCC5 XRCC6 XRN2 YARS1 YARS2 YBX1 YBX3 YIF1B YIPF5 YKT6 YLPM1 YTHDF2 YWHAB YWHAE YWHAG YWHAH YWHAQ YWHAZ ZC3HAV1 ZMPSTE24 ZNF326 ZNF622 ZYX
Column: Table2.XLSX-Table_S5a-Unnamed_2
Caption: Click here for additional data file

Genes (173): ABCF2 ACADM ACOX1 ADK ADSL AIP ALCAM ALDH9A1 ALG2 ANKFY1 ARHGDIA ARRB1 ATIC ATP5F1A ATP6V1H BCAT1 BCS1L CAP2 CCN1 CCT2 CD2BP2 CHP1 CHTOP CKAP4 CNDP2 COL12A1 COL1A1 COL1A2 COPA COX7A2 CPD CPSF6 CTTN CUL3 DAB2 DCUN1D1 DDX6 DKC1 DNAJC3 DYNC1I2 EDF1 EEA1 EEF1D EIF2S1 EPHX1 ERC1 ETFDH ETHE1 FAR1 FASTKD4 FBXO22 FDPS FILIP1L GALNS GBP2 GDF15 GLA GLO1 GLYR1 GPI HAT1 HDAC2 HEBP1 HINT1 HMGB1 HP1BP3 HSD17B4 HSPA8 HTRA1 HTRA2 IDUA IFI35 KARS1 KIF5B KIFBP LAMTOR1 LANCL1 LDLR LMAN1 LMO7 MAN1B1 MAN2A1 MAN2B2 MAP7D1 MAPK3 MAPRE1 MAT2A MATR3 ME1 MEAK7 MFF MOV10 MRPL11 MYADM NDUFB3 NDUFS7 NEO1 NIPSNAP1 NLN NOL9 NRP1 NSDHL NSF NT5C2 NXF1 OGT P3H4 PBDC1 PCCA PDS5A PLEKHO2 PODN POLR2A PPM1F PPP1R9B PPP2R2A PRKAG1 PRKCI PRPS2 PSAT1 PSMF1 PURA PURB RABGGTA RBM8A RBX1 RPL27A RPL7 RPL8 RPS14 RPS28 RPS6KA3 RTCB RTEL1 SARS2 SEC61A1 SERPINB9 SF3B2 SH3GL1 SLC39A14 SLFN5 SMC4 SNX1 SREK1 SUGT1 SUPT5H SUPT6H TALDO1 TBL3 TCEA1 THBS1 THRAP3 TIMM50 TKFC TMTC3 TMX2 TMX3 TPST1 TRIP10 TSG101 TSR1 TWF1 TWSG1 TXNL1 UBR4 UBXN1 USP9X VCP VPS26B WASHC2C WDR12 YLPM1 ZYX
Column: Table2.XLSX-Table_S5b-Supplementary_Table_5b_Differential_proteins_based_on_either_E-sEV_or_EP-sEV_treatment_on_human_trophectoderm_cells_hTSCs
Caption: Click here for additional data file

Genes (106): ACAD9 ACADVL ACSF3 ADAM9 ALB AP2A2 ARL3 ATP5MF BPNT2 C1QBP CCDC47 CDC42BPA CELF1 CHMP2A CISD1 CLIP2 CLPTM1L CLTC COTL1 COX20 DDX5 DFFA DIS3 DPP4 DUT EEF1E1 ELAC2 ERO1A EXOSC2 FHL1 GGH GIGYF2 GPS1 HIP1 HP IFT27 ILF2 ITGA2 ITGAV LAMP2 LAMTOR2 LDHA LMF2 LRRC40 LTBP1 MAP4K4 MGST1 MRPL19 MRPL37 MRPL9 MRPS34 MTOR NARS1 NASP NDUFA2 NDUFS1 NIFK NMD3 NQO1 NUDC NUP93 PELO PGP PGRMC2 PHF5A PLSCR3 PMVK PPFIBP1 PPIC PPME1 PRPSAP2 PSMB7 PSMD8 PSME1 PTRH2 PVR PYCARD RAB1B RALB RARS1 RBM25 RCN3 RPS15 RPS23 S100A10 SAMM50 SAP18 SCYL1 SET SLC25A24 SMARCB1 SPR SQSTM1 STAM2 STIM1 STOM STT3A SUCLA2 TBL1XR1 TES TMEM11 TRAFD1 UBE2I UFM1 VBP1 WDR36
Column: Table2.XLSX-Table_S5b-Unnamed_1; Table2.XLSX-Table_S7-Unnamed_2
Caption: Click here for additional data file

Genes (305): A2M AARS1 ABCC1 ABCC4 ACAA1 ACP2 ACTN1 ACTN4 ADAM10 ADAM9 AGPS AGRN ALCAM ANGPTL4 ANO6 ANPEP ANTXR1 ANTXR2 APMAP APP ARSB ASAH1 ASPH ATP13A1 ATP1A1 ATP1B1 ATP1B3 ATP2B4 BMP1 BPNT2 BSG CACNA2D1 CALR CALU CANX CAPNS1 CCDC80 CCT4 CD109 CD276 CD44 CD59 CD63 CD9 CDCP1 CDH11 CDH13 CDH2 CERCAM CLMP CLPTM1 CLPTM1L CLTC CLU CNTNAP1 COL12A1 COL14A1 COL1A1 COL1A2 COL3A1 COL5A1 COL5A2 COL6A1 COL6A2 COL6A3 COLGALT1 CPD CRELD2 CRTAP CTSA CTSC CTSD CTSL DCN DPP4 DPP7 DSG2 ECE1 EDEM3 EEF1A1 EEF1D EGFR EMILIN1 ENO1 EPHA2 ERAP1 ERAP2 ERGIC2 ERLIN1 ERMP1 ERO1A F3 FAP FBLN2 FBN1 FKBP10 FKBP7 FKBP9 FLNA FN1 GAA GALNS GALNT1 GAPDH GBA1 GDF15 GJA1 GLA GLB1 GLG1 GLT8D1 GMPPB GMPS GNS GOLIM4 GPC1 GPI GREM1 HEXA HEXB HM13 HNRNPK HNRNPU HP HSP90AA1 HSP90AB1 HSP90B1 HSPA8 HSPD1 HSPG2 HYOU1 ICAM1 IDH2 IGF2R IGFBP3 IKBIP IL6ST ITGA1 ITGA11 ITGA2 ITGA3 ITGA5 ITGA6 ITGA8 ITGAV ITGB1 ITGB3 ITGB5 KRT1 L1CAM LAMA5 LAMB1 LAMB2 LAMC1 LAMP1 LAMP2 LDLR LEMD2 LGALS3BP LGMN LMAN2 LMF2 LMNA LNPEP LOX LRP1 LRPAP1 LTBP1 LUM M6PR MAN2A1 MAN2B1 MAN2B2 MARCKS MCAM MFGE8 MME MMGT1 MMP14 MRC2 MYADM MYH9 MYOF NAGLU NCEH1 NCLN NCSTN NEO1 NEU1 NID2 NOP56 NPC1 NPTN NRP1 NRP2 NT5E P3H1 P3H4 P4HA1 P4HA2 PA2G4 PBXIP1 PCYOX1 PDGFRA PDGFRB PFN1 PHB2 PIGS PKM PLAT PLAU PLBD2 PLD3 PLOD1 PLOD3 PLXNB2 PNPLA6 POFUT2 PON2 PPIB PPT1 PRKCSH PRSS23 PTBP1 PTK7 PVR PXDN QSOX1 RAB5C RALY RCN1 RCN3 RPL17 RPL18 RPL19 RPL21 RPL27A RPL28 RPL3 RPL32 RPL35 RPL35A RPL37A RPL9 RPLP2 RPN1 RPN2 RPS15A RPS23 RSL1D1 RTN4 SCARB2 SEC22B SEL1L SERPINA1 SERPINE2 SERPINH1 SLC16A1 SLC1A5 SLC2A1 SLC38A2 SLC39A14 SLC3A2 SLC4A4 SMPD1 SNRPD2 SSR1 STIM1 STT3A STT3B TAGLN2 TCIRG1 TFPI2 TFRC THBS1 THY1 TIMP1 TM9SF2 TM9SF3 TM9SF4 TMED4 TMED7 TMED9 TMX3 TNC TOR1AIP2 TPBG TPI1 TPP1 TRAP1 TUBA4A TUBB TUBB6 UBA1 UGGT1 UQCRC2 VASN VCAM1 VDAC1 VDAC2 VIM VTN WNT5A YBX1 YWHAQ
Column: Table2.XLSX-Table_S8-Unnamed_3
Caption: Click here for additional data file

Paper: PMC9813391 (part 2 of 4)
